Gene lists read by software from the paper's tables and supplementary files (Rummagene). Names were converted to human gene symbols, whatever the organism studied; row order is not kept.

Genes (8): CCN2, COL1A1, COL1A2, COL3A1, IL1B, IL4R, PTX3, TNC
Column: EJHF-23-933-s001.docx-2-Top_Involved_Genes_in_Enriched_Pathways
Caption: A more detailed description of the methods is in the online **supplementary material**  Appendix S1. Supporting information.Table S1. Demographic, clinical and biochemical characteristics at baseline in all patients and in patients classified according to non‐invasive fibrosis assessment using cardiac magnetic resonance imaging and serum PICP.Table S2. Demographic, clinical and biochemical characteristics at baseline of patients with RNA sequenced cardiac tissue, classified according to non‐invasive fibrosis assessment using cardiac magnetic resonance imaging and serum PICP.Table S3. Results of gene enrichment analysis using RNA‐sequencing data and corresponding top associated genes.Figure S1. Flowchart of the selected study population with complete diagnostic work‐up available.Figure S2. Correlation between circulating PICP, PIIINP, CVF with LGE extent.Figure S3. Correlation between circulating PIIINP and histological fibrosis.Figure S4. Correlation between PICP, PIIINP, LVEF, and LVEDVi.Figure S5. Adjusted spline curves of the continuous fibrosis markers.Figure S6. Long‐term outcomes in DCM patients with LVEF >35% classified according to presence (+) or absence (‐) of LGE above (+) and below (‐) median values of PICP.Figure S7. Cardiac transcriptome of LGE+/PICP+ versus LGE‐/PICP‐  Click here for additional data file

Paper: PMC8362085
